Source: Rummagene, which extracts columns of genes from supplementary tables. Genes are given as human symbols even where the study used another organism, and not in the table's order.

Genes (50): ANO7, ANP32E, APOB, ARSI, ASPHD1, ATXN2, BCR, CCDC136, CCDC166, CENPF, CEP250, COL6A3, CROCC2, DNAJC6, ERN2, FER1L5, FLNA, FYCO1, GPSM1, HK2, IGSF9B, IQGAP3, IQSEC3, LAMB1, LRRK1, MACF1, MEI1, MIB2, MUCL3, MYO10, NKPD1, OPLAH, OR2L2, PAK5, PDE10A, PHKA2, PKD1, RAVER2, RET, RUBCNL, SCN8A, SLC6A1, SLC9A3, SMAD6, TEP1, TSHZ1, UNC13A, XKR7, ZNF318, ZNF429
Column: main.nxml--Gene
Caption: purchased from Sigma-Aldrich (St. Louis, MO). The primers, antibodies, and reagents are listed in **Tables 5**  List of Primers Used in Quantitative Real-Time Polymerase Chain ReactionHumanAHRCYP1A1XRCC4LIG4MRE11STINGIRF3IFNB1B7-H2B7-H3ARESR1ESR2GAPDHMiceMRE11ACGAS

Paper: PMC9772570
